Paper: PMC5783356
Gene lists read by software from the paper's tables and supplementary files (Rummagene). Names were converted to human gene symbols, whatever the organism studied; row order is not kept.

Column: pone.0190730.s001.docx-0-1
Caption: in response to the dietary treatments. Of these, 45 had an assigned gene annotation (**S1 Table**)  Impact of dietary treatments on the intestinal transcriptome of juveniles.Genes tested by RT-q PCR are in bold.(DOCX)  Click here for additional data file
Genes (45): ABCC12, ABCC4, ADCY1, ARHGAP12, ASAH1, ASH2L, ATP2C1, ATP6V0A1, ATP6V0C, BAD, CDKN1B, CPT1A, CTSH, CTSS, CTSV, CTSZ, CUBN, DPP7, ENPEP, FAAH, FOLH1, FUCA1, FUCA2, GLB1, LGMN, MAN2B1, MAP3K7, MPO, MXD4, NAGA, NEU1, PFKFB3, POLR2F, PQBP1, PRPSAP2, PSAP, RENBP, RPS14, SLC16A1, SNAP23, SNX8, ST7, TTC4, TTN, VPS41

Column: pone.0190730.s002.docx-0-1
Caption: response to the dietary treatments. Of these, only 22 had an assigned gene annotation (**S2 Table**)  Impact of dietary treatments on the hepatic transcriptome of juveniles.Genes tested by RT-q PCR are in bold.(DOCX)  Click here for additional data file
Genes (20): ACTN3, ATP5F1B, ATP5F1C, COX5B, COX7A2L, CSRP1, DBI, DENR, DHCR7, DRG1, EIF5, MDH2, MRPL3, MRPS18B, NCOA4, NDUFA9, RAE1, SEC23IP, TM7SF2, UQCRC1
